Paper: PMC6584551
Source: Rummagene, which extracts columns of genes from supplementary tables. Genes are given as human symbols even where the study used another organism, and not in the table's order.

Column: JCMM-23-4569.nxml--Gene
Caption: initially classified the patients with LMP or IOC under a definitive pathological diagnosis. The GSE**1**  The hazard ratio (HR) on survival of the most significantly differential expressed gene in IOC vs LMPFAM83DSH2D3CVTCN1SGCASNTNFAM81BSSH2AGR3
Genes (8): AGR3, FAM81B, SACK1D, SGCA, SH2D3C, SNTN, SSH2, VTCN1
